Paper: PMC5860727
Source: Rummagene, which extracts columns of genes from supplementary tables. Genes are given as human symbols even where the study used another organism, and not in the table's order.

Column: v1.xml-Table_1-Gene
Genes (23): TP53, MTR, CYP1A2, XRCC3, APC, GSTM1, SLC19A1, CYP1A1, NQO1, PTGS2, TGFB1, MTRR, PTGS1, NAA30, GSTT1, XRCC1, VDR, GSTP1, BHMT, CRP, TYMS, MTHFR, ERCC2
